Paper: PMC9879967
Gene lists read by software from the paper's tables and supplementary files (Rummagene). Names were converted to human gene symbols, whatever the organism studied; row order is not kept.

Column: 41392_2022_1228_MOESM2_ESM.xlsx-Sheet1-Gene_Symbol
Caption: In order to identify which genes could be indirectly targeted by miR-30**1**  Supplementary Table 1 List of differentially expressed genes in A549 cells transfected or not with Fra-2
Genes (64): ACSL5 AMPH ANXA10 AQP3 ARSG ATP1B2 BCL2A1 CCL2 CDCP1 CLDN8 CPLX4 CST1 CST2 CST4 CXCL1 CXCL8 CYP3A5 DAGLB DAW1 DCLK1 DHRS9 DPP4 FOSL2 FXYD1 GLIPR1 GREM1 HLA-A HLA-B ITGA5 LAMA3 LAMC2 LIMK1 LPXN MT1F MT1X MYEF2 NDRG1 NMRK1 OR2M2 PLAU PLAUR PLIN2 PRKCG PSG4 QPCT RHCG SCRIB SERPINB7 SERPINE1 SIPA1L2 SLITRK1 SLITRK5 SLN STC1 SYTL3 TNFRSF9 TSPAN7 ULBP1 USP26 VAT1 WIPI1 ZNF133 ZNF512 ZNF627
